Gene lists read by software from the paper's tables and supplementary files (Rummagene). Names were converted to human gene symbols, whatever the organism studied; row order is not kept.

Genes (6): NDUFS1, MICA, VOPP1, YIPF4, GNL3L, FOXRED2
Column: KRNB_A_2731889_SM4601.xlsx-Table_S9-reported_gene

Genes (10): AZIN1, COPA, NEIL1, IGFBP7, CYFIP2, BLCAP, FLNA, GABRA3, GRIK2, GRIA2
Column: KRNB_A_2731889_SM4601.xlsx-Table_S10-gene

Paper: PMC13679316
